Paper: PMC4746371
Source: Rummagene, which extracts columns of genes from supplementary tables. Genes are given as human symbols even where the study used another organism, and not in the table's order.

Column: mmc7.xlsx-table_S6-Unnamed_13
Caption: Table S6. GISTIC Result of 31 ESCC Patients
Genes (8): TCF3, MYC, CDKN2A, EGFR, AKT1, CCND1, CDK6, SS18L1

Column: mmc5.xlsx-table_S4_in_frame-Unnamed_7
Caption: were relatively small, we did observe that both breakpoints were in the same gene (**Table S4**)  Table S4. List of Fusion Transcripts Identified across 31 ESCC Genomes(A) List of in_frame fusions identified in 31 ESCC genomes.(B) List of out_frame fusions in 31 ESCC genomes
Genes (129): HCN2, ABHD3, WWOX, MLLT1, CREB5, TENM2, UMODL1, NEGR1, NCAPG2, NSFL1C, CSNK1G1, CSNK1D, TMEM117, TP73, PLEKHA5, FAM124B, DDX21, SPATA6, KLHL11, FLACC1, PLEKHG2, EYS, CHST11, PRKG1, RILPL2, DMD, ASAP3, NCOA3, AKR1C3, DIP2C, ARHGAP32, NAALADL2, RNF135, PDZRN4, DPP10, EPSTI1, UCHL3, GPHN, TTC28, IGHMBP2, NAV1, DPYSL3, RAD51B, PTPN13, AGBL1, GLRA3, ANKAR, NF1, LRRTM4, RTN4IP1, LRBA, KDM6A, JPH3, ZNF365, ITGBL1, DCHS2, PARD3B, WNK2, CALN1, PKD1L3, RABGAP1L, ZFYVE9, ADCY8, CCSER1, DIAPH2, LRP1B, NDUFAF2, PARD3, NFE2L2, CACNA2D1, SMARCA2, EPB41L3, OBP2B, ATL2, PDE4D, CSMD1, ADARB2, ULK4, CDH12, CSMD3, KMT2C, SEMA5B, BDH1, IPO5, MYOM1, ANXA2, AUTS2, CAPN11, PCSK6, ABTB2, SOX6, KITLG, CLVS1, DST, MYO3A, FMN2, ACOX1, PTPRO, ESPL1, MYO10, KDM5A, DOCK7, RAP1GAP2, CNDP1, TDRD5, SLC22A15, C2CD3, LPP, CCDC171, CNTNAP5, ADAM18, MAP4K5, UNC5D, ANO1, ALMS1, AOAH, MAST4, PDE3B, HMGXB4, CABCOCO1, PPFIA1, SIPA1L3, MAGI1, PECR, CAP2, PHTF2, CFAP57, HLA-DQB1, ANKRD30A

Column: mmc5.xlsx-table_S4_in_frame-Unnamed_12
Genes (128): MAP4K5, SUPT5H, FGF3, ACOX1, RILPL1, SLC9A7, MAST4, KDM6A, EDA, EPSTI1, ULK4, ANO1, MYO3A, ELMO1, DMD, ADAM18, RTN4IP1, PFDN5, AGBL4, TMEM117, TET3, SIRPB2, PRKG1, JAKMIP2, CAP2, LMO7, MAN1A2, UNC5D, NRG1, CUL3, OBP2A, ADCY8, PRIM2, MED12L, NDUFAF2, KCNB2, RAD51B, CHN2, ESYT2, LPP, PARD3, EYS, LRBA, COL4A4, ARHGAP32, CD22, EIF3E, NF1, GABRP, MAGI2, JMJD1C, TP73, TRIP4, ITGBL1, DIAPH2, CORIN, WWOX, KITLG, AEBP2, ANKRD30B, ZFYVE9, RAPH1, ACLY, LRP1B, RGS7, PKD1L3, PDE4D, CSMD1, NEGR1, BANP, HNRNPLL, RNF180, PHTF2, NAALADL2, ELF5, ICE2, PHACTR1, DOCK7, AKR1C4, BRWD1, CD7, KCNIP4, TRAPPC9, PPARD, PMS1, HLA-DQB2, NFE2L2, C2CD3, HCN2, CCDC171, SEMA5B, PARD3B, KDM5A, PLRG1, PTPN13, CPQ, PES1, TTC28, SMARCA2, GAB1, DDX21, ABCG1, PPFIA1, ASAP3, CCSER1, PRDM5, PLXNA2, CSMD3, AUTS2, DST, SOX6, CDH12, FARP1, ADARB2, CACNA2D1, TESK2, GGA1, RAP1GAP2, AHCTF1, KMT2C, PCSK6, TENM2, SHANK2, MAGI1, BMPR2, FAM120A, NCOA3, GPHN

Column: mmc5.xlsx-table_S4_out_frame-Unnamed_7
Genes (195): ANKRD17, DIAPH2, THSD7B, CCDC138, RAD54L2, EIF2S2, PAPPA2, HOOK3, MFSD2A, MBOAT2, PPFIA1, RNGTT, SLC12A1, PTPRB, TRABD2A, ZNF264, PLCB1, ROBO2, SPIDR, TTC28, EPB41L3, MMP24, HECTD1, CTTNBP2, PIGL, NPAS3, PAMR1, TENM4, IQCJ-SCHIP1, GRIN2A, CNTN1, SLIT3, ADCY10, ARHGAP26, AUTS2, SAMD12, LTBP2, LARGE1, STXBP6, SLC35D4, PTPRN2, SGIP1, CTTN, ATP6V1C2, ADGRL3, SCEL, ADGRB3, FAM13C, RPRD1A, ZC3H6, HMCN1, ENOX1, NXN, AATF, RNF125, PGAP1, KPNA1, SLC25A21, DLGAP1, ZZEF1, AQP10, PDE4D, CNTNAP4, SPSB3, BRINP3, TRAPPC9, GALNTL5, SPPL3, PPL, ZNF277, DIP2B, COL4A4, FAM171A1, TPH2, RALGAPA2, C8orf34, DDHD2, CSMD1, PGM1, FBXW12, SUCLG2, EIF4G3, DMD, JARID2, CATSPERB, MALRD1, IKZF3, NR3C2, GPHN, GALNT13, UBE3D, DLG2, EGFLAM, DPH6, FOXN3, OXR1, ROBO1, ERC1, PIEZO2, KCMF1, KIAA1328, PRDM16, WWOX, TMEM39B, CFAP251, MYO19, AKAP6, MIA2, FHAD1, SYNRG, SCAPER, MTUS2, NSD1, PNKD, CNTNAP5, GPC5, EPHA6, RANBP17, VTCN1, TMEM163, THSD4, UBE2R2, LRP1B, PRMT8, ZNF789, DLG1, ANKS1B, SORCS1, SEL1L3, KDM2A, KIAA0825, C5, CAMK2D, PTPRQ, SDCCAG8, MAST4, TMEM130, NIPBL, C10orf90, CNP, SDK1, GGT6, EAF2, CCDC175, FGGY, ITGAV, RHD, SEPTIN11, SHANK2, ADAMTS17, TIMM17A, EXOC4, TNNI3K, POU6F2, MYO1D, AGO2, CALCOCO2, MARCHF1, CDKAL1, PTPDC1, KMT2C, PRKN, DCC, DOCK4, SCFD2, NAALADL2, SNRNP200, NAV3, SETD5, NTNG1, ARID1B, SMYD3, RPS6KA6, TTC17, MGA, TNRC18, SYT1, MTSS1, SFSWAP, GALNT7, CSNK1G3, LTO1, PLEKHA1, ARHGEF3, PRRC2B, SNX14, TBL1XR1, PRIM2, DPYD, GANC, HDAC9, KCNB2, PARD3, ANO1, IMMP2L

Column: mmc5.xlsx-table_S4_out_frame-Unnamed_12
Genes (192): SYT1, KPNA6, NUP88, PTK2, IKZF3, PRDM6, TNNI3K, NSD1, C8orf34, MRPL45, VIL1, CALCOCO2, ADCY10, FHOD3, FAAH, EIF4G3, CNTN1, MEGF6, DNAH6, THSD7B, ITGA8, CAMK2D, PTPRN2, KPNB1, RNF138, GPC6, CSMD1, STK3, NCAM2, NAALADL2, MIA2, ANKFY1, DNAH1, ARID1B, PDE4D, KCNK13, WDR25, BRINP3, ANKRD44, MALRD1, PAK2, SDCCAG8, OXR1, MBOAT2, ZMAT5, BEND4, NBAS, RPRD1A, MAST4, MTSS1, ADGRL3, MAN1A2, EPHA6, SNRNP200, ANKRD17, DOCK4, SNX14, FOXN3, ZNF277, FGF18, ABR, GANC, HMGXB3, ARHGAP26, ZNF264, PAPPA2, KCNB2, SMYD3, KLF5, NPC1, FHAD1, RYR1, THSD4, LARGE1, SLC2A13, IMMT, EFR3B, JARID2, CDKAL1, HDX, CAMK2B, NR3C2, SORCS1, ROBO2, COL4A4, DIAPH2, ERC1, SIAH3, POMT1, HDAC9, DPYD, GPATCH2, ANKS1B, CSNK1G3, PCLO, ANO1, ROBO1, UNC13B, DIP2B, FNTA, RHCE, ATP2B1, AUTS2, EAF2, TAFA5, MAPKBP1, TBL1XR1, CCDC178, GABRP, TP63, APLF, FANCD2, TCF7L1, PLPP5, BCL7A, FGGY, WWOX, PTPDC1, SDK1, PLXNB1, PIGL, SLC45A4, MYO1D, RNF216, CCDC138, KMT2C, TAFA4, ECI1, GALNTL5, EIF2S2, ADAMTS17, GPHN, MYO19, STON2, IL17RD, ADGRB3, SLC20A1, IMMP2L, CTTNBP2, C16orf89, PRKN, GALNT13, DPH6, KLHL5, PLCB1, XYLB, KIAA1328, ZDHHC15, FBLN5, EGFLAM, RNGTT, UQCC1, C5, LRP1B, KPNA1, GALNT7, NIPBL, MARCHF1, ARHGAP10, ZIM2, PPFIA1, PARD3, DLG1, KCND2, ZFP64, TMEM163, SYTL2, KIAA0825, ENTHD1, SPPL3, KCNIP1, POU6F2, PGM1, UBE3D, SPTSSA, ALG8, DYNLT5, PUS1, CAV2, FAM171B, NPAS3, SPG7, GRIN2A, SHANK2, HMCN1, EXOC4, AATF, PRIM2, DMD, RALGAPA2, PAMR1, SAMD12

Column: mmc9.xlsx-Sheet1-Table_S8_The_list_of_CDCA7_target_genes_in_ECA109_cells
Caption: expression levels in CDCA7 knockdown cells compared to that of controls (Figure 8E and **Table S8**)  Table S8. The List of CDCA7 Target Genes in ECA109 Cells
Genes (9): DUSP10, FGF21, CASP7, CASP9, BCL2, CASP10, TNFRSF10C, IL1R1, CDCA7
